Paper: PMC5935074 (part 1 of 2)
Gene lists read by software from the paper's tables and supplementary files (Rummagene). Names were converted to human gene symbols, whatever the organism studied; row order is not kept.

Column: mbc-29-1258-s002.xlsx-VCP_SILAC_quant-Gene_Symbol
Caption: Click here for additional data file
Genes (2211): ACLY HAUS8 PTPN1 PHF3 EXOC1 WWOX OXCT1 GAPDH PSME3IP1 RARS1 EIF4A3 NCAPH SPC24 RPS29 RPL15 GID8 HBS1L CCDC124 ACAA2 LSR STK4 COPA PAK2 PDCD4 NCOR1 LPCAT1 PRKCA TIA1 TRIP6 STRAP DIS3 ATIC DDX41 PLIN3 VAPB BRCC3 EPB41 SLC25A3 LBR RO60 CPVL SON SRI ERBIN CALM1 STAM2 RPN2 POLDIP3 SNAPIN IFIT5 PMPCB NONO ZNF598 RELCH PTPN11 ZCCHC3 ILK MRPS31 PLS3 GPATCH1 RPL6 SRPRA VCF1 DHPS PRPSAP2 THOC3 EXOSC10 MOGS GNL3 EMD PRKRA PSMD11 YWHAH NDUFA13 PAPSS2 ANKRD17 LDHA ERH CBFB CNN2 TMOD3 PTRH2 PHGDH BCAS2 UBQLN2 CSNK1E SREK1IP1 RTCB IVD ATP5F1B NAA15 SLC25A5 SET POLR2E LIG1 QRSL1 MPP1 SLC25A10 EIF3E MMS19 APIP MAP2K2 PSMA1 DHRS7B RPL26 PITRM1 OSBPL11 PAK4 RELA RECQL ASPH PNN CDK2 CLPX AIFM1 PDXP MRPS17 PSMC4 PCM1 RCL1 DCP1A UFL1 CTBP1 PEBP1 CDC42 LEMD3 EDC4 ATXN10 SNAP29 GSTZ1 ALDH18A1 PPM1B PGM3 LTA4H CIAPIN1 LRRFIP1 UBE2L3 HP PREP CHCHD3 VMP1 PALLD SYMPK GNPDA1 PGP LCP1 GOLGA2 EIF4A2 GLMN POLR2H STK26 DPYSL4 MCM6 RPL13 POLD2 HNRNPH2 IARS1 NOP56 PPIH NAP1L1 GOLPH3 COPS3 STAT3 RAB14 CUL2 TBL3 GTF3C5 CACYBP ME1 PSME2 NUCLEOLIN AFG3L2 CUTA ADD1 SURF6 CYSTM1 LAGE3 PFDN4 ACADM ARPC2 SUCLG2 THOC2 ELP1 KPNA6 HAUS6 MRPL47 BCLAF1 SRPK1 MRTFB RPL5 DNAJC10 DERA ALKBH5 TRIM25 ACAD9 LSS CNBP DUT MGMT IDE COPG1 RUVBL1 GNL2 RNPS1 ELP4 ZNF318 FANCI NUP93 SNRPD1 STK3 WARS1 AUP1 PTMA XPO7 GYS1 EIF5B TOLLIP IST1 CYFIP1 HP1BP3 SLC4A1AP CTNNBL1 PCMTD2 ADO SMARCA5 TUBGCP2 IFT74 DFFB BCORL1 LARS1 CNOT10 UTRN ILF2 IDH3A YKT6 DNAAF5 IPO4 CCNT1 CSTF1 UBR4 MYG1 MPST RHOT2 NDUFA10 AP1G1 TRIP13 BCAR1 BABAM1 YWHAG RPS25 SSRP1 MAP4 NPLOC4 PSME1 DDX46 NGLY1 SKIC2 BOD1L1 ISOC1 ISY1 BAG3 SAE1 AP2B1 UBXN4 OTUB1 AAAS SERPINB6 ATP5F1D UBA2 ERO1A PPP6C CUL4A UBR5 HNRNPA1 DVL3 DLD AKT1 PRDX6 GTF2E1 NEDD1 SYAP1 RABEP1 TM9SF3 CAPRIN1 TOMM22 HNRNPL EIF3A EFHD2 RTN4 NUP37 GON7 EPS15 DDX50 SCAF1 NUP107 ORC4 IRF2BP1 TTLL12 OLA1 POLA1 H2AZ2 ASCC3 CTSB GMPPA RPL17 FLII DCXR KCNAB2 CSNK2B KHSRP GSR EIF4A1 CCT8 QTRT2 KIF23 PIP4K2A CSN2 PNP TXNRD1 RFC3 AQR COMMD4 ACADSB PDHX KIF4A RAD18 PPM1A TPM3 PFN1 OGA PGM1 TPP2 DBT TUBA1B HAT1 SH3GLB2 ARL2 ACBD3 CSDE1 ERCC6L DNAJC2 CCT7 VTA1 ACAP2 SPEN NELFB HLA-A DHX29 MPP7 EEF2K UBXN2A CDIPT ENAH NDRG1 HDAC1 CFL1 HSPA14 LGALS3 DNAJB1 EIF2B1 FDPS VPS13C GPS1 PDCL ACIN1 MTA1 FUS KYAT3 PALS1 SSR3 GDI1 OSBPL8 ASS1 YWHAQ COL1A2 TPT1 PRPSAP1 SYNJ1 VPS4B CP AMPD2 HIBCH IRF2BP2 RPS15A TSLIG3A KCTD12 GSK3A CORO7 RPL4 RPL7 TCP1 DSG2 DHCR7 SEC24D EIF2S3 TUBB6 NCK1 MCRIP2 UROD PRKAR2A EIF4E RALY CD2AP EFTUD2 DDAH1 TMEM33 DHX16 HEATR1 TARS2 PTPN9 SNAP23 RPL35A MRPS23 NASP COPE PRKAR1A PSMA4 TRA2A BTF3 SF3A1 RBM3 ALDH1A2 SNRPB2 SALL2 AKR1A1 TUBA1A POLR2A KTN1 OXA1L DYNC1I2 PRKAR2B ARL1 HNRNPDL AP2A1 STIM1 XPO1 TSR1 SEC13 TNPO1 SNRNP27 ATP2B3 ADD3 GCLM SFXN2 NAXE WDR44 PLP2 ZC3HC1 CLIC4 NACA NCKAP1 CAPN2 STEEP1 TBL2 SF3B3 MRPL53 IARS2 MRPL12 EIF3B G3BP2 HSD17B10 ATG2B PYCR1 RPS6KA1 TOMM20 NAT10 ACACA PSMA7 MLH1 PSMA2 EIF1AX SPCS3 PPP2R1B SDHA CCT2 CRACD NAE1 PMM2 RPS3A ZC3HAV1 NRDC DPH5 GTF2F1 ORC3 ANKFY1 HEATR5A PARG ATP6V1A HDDC2 SUGT1 MSH2 EZR SMU1 N4BP1 RFX5 UGP2 YTHDC2 ACOT7 HGS NUDT5 RAB3GAP2 GEMIN4 SNX6 HADHA PARD3 RPL9 MAP4K4 KIF5B GPI HPF1 GOPC APEH LRRC40 ABCE1 RPL34 PSIP1 AP3M1 CARS2 CORO1B DYNC1LI2 RAD23B NUP188 PHKA1 TFIP11 SMARCC2 CUL1 PRMT1 TUBB2B SLC3A2 ATP1A1 UBXN7 CPS1 AHCY EIF2A ELAC2 STAU1 BANF1 FUBP3 AGK BAIAP2L1 SRSF11 SCOC GSTO1 CCT5 RPS15 FAM120A APC ACSL3 CLASP1 MKI67 PFDN6 SUGP1 MTREX SEC24C ANXA2 XTBD1 COTL1 MEAK7 EIF2AK2 KMT2A KARS1 ABI1 RAB11A RPAP1 SMARCD1 CNOT12 PAPOLA TXN LRRC59 SKA1 DDX42 SAFB ACP1 EPSTI1 PSMC3 CPSF3 CRKL MCM5 SUPT16H SHTN1 FAM91A1 TPM4 VPS37B CAP2 EIF2S1 GTF2A1 PGK1 ACSL4 PHACTR4 OCLN PRPF38A PUF60 FNBP1L AP3S1 TSFM EIF4E2 RPS8 DDX39B TAF6 PABPN1 MCM2 CBR1 CDC23 LARP4B EIF3H ARHGDIA RSL1D1 KPNA1 RFC2 YARS2 MVB12A PHF6 DES TOX4 PCYT2 BLVRA DVL1 H1-10 SCRIB ANP32E TUFM TRMT2A TMCO1 RAVER1 NRBF2 SLC4A7 EIF3C PPIL4 PPP1CC VPS26A RAI14 ABCD3 FLNB UBE2J1 TECR DFFA PMPCA PRPF40A PLPBP WASF2 RPL19 PDXK IMP3 EXOC3 KIF15 ASCC1 PXN LMNB1 MED1 HNRNPK SART1 COL1A1 UMPS MAT2B RBMX RBBP6 IDH2 PSMD13 IGBP1 TRIR RPL7A GRSF1 RPS12 CCT6A AKAP8 HSPA4 SLC12A2 CC2D1A DNAJC3 EIF4H BOLA2 MFAP1 TMT1A HAX1 ATP6V1D NVL PFKM DHX40 BUB1B PAICS SRP68 TRIM21 SEPHS1 EIF3G ATXN3 CHAF1B HNRNPR RANBP3 NDUFS8 PNISR HRAS UBE3A PPAT DNM1L UPF1 XRCC1 RDH11 SNRNP200 FNDC3A ADSL ATP2A2 ILF3 CPSF4 PELO KIF1A RPL21 PWP2 RPAP2 HARS1 CCDC43 C1orf35 SLIRP CPSF1 NKRF RUFY1 ENO1 WDR1 ETFA IQGAP2 CLUH MSH6 RTRAF ALDH3A2 SRRM1 LRRC47 SENP3 PSMC1 MDN1 DCTN3 TRIM9 UXT PDAP1 POLA2 ATP5PD AIMP2 DNAJA2 CTPS1 MRI1 HIP1R VPS35 SEC31A PHB1 H2AC18 CDK11A CLPTM1L TCERG1 MTMR14 ITGB1 ALDH16A1 MCMBP PRMT7 PIH1D1 TUBB2A RNPEP MCM4 FAF1 ECD ECHS1 LTV1 DDX39A PCBP3 JUP DLAT SOD1 NSUN2 GFPT1 RPS6KA3 CASP3 SRPRB FERMT2 SUPT5H UBE2M CRABP2 TACC1 PSME3 MICALL1 G3BP1 TK1 TEX10 PPP1R10 NUDT21 SUCLG1 EEF1D CWC25 PKN2 DYNLT1 CPNE1 RPS27L RTN3 ZFR MATR3 SNX27 MDC1 TRIM33 POLD1 NBN ASPSCR1 SCIN RPRD2 PPIA YEATS2 TSEN34 NUP50 RANBP1 OXSR1 RPS6 ANXA11 PRMT5 RAB6A TIMM50 ARFIP1 LASP1 KHDRBS1 WDR26 PPA1 FARSB TACO1 ESF1 UBXN2B HLCS CHMP4B RPL23 NUDT19 MTDH NME1 SLC25A6 MTA2 RPL36A HNRNPCL1 CCT4 PA2G4 POLR2C MTHFD1 SURF4 SNRNP70 TBR1 KLC1 DST RAB35 HSD17B4 HADH ARPIN UGDH S100A11 DDX19B SEC23A GNB1 CCT3 AP1B1 NUDT2 EWSR1 AFDN CORO1C PHB2 SNX1 SAR1A RABL6 DCTN1 DDOST TAB1 CDK2AP1 STX7 UBE2N SAMHD1 SLC26A2 MIF YWHAB PRICKLE2 ACTR2 ELP3 SEC23B PDHB VPS28 CDC37 PEX5 BUB3 ZC3H15 BABAM2 VARS1 NCAPG ETFB PDE12 PNO1 RPL27A RPS17 SERBP1 FKBP4 HAUS5 PRDX4 MCCC2 KPNA2 ORC2 CAMK2D INTS3 UBA52 WIPI2 ADSS2 FXR2 MTPN CKAP5 SRSF7 H2BC1 IPO9 AKAP1 TP53RK AKR7A2 MBD3 NMT1 LRCH2 AGTRAP MSH3 PSMD2 EMSY SKA3 HAGH ADAR USP7 VCPIP1 DVL2 CACTIN EEF2 HNRNPLL NOC3L PCBP2 PFN2 CDH2 CSN1S1 RNH1 IMPDH1 CEP170 CPSF7 FAU DOCK7 STX12 DERL1 UBE2K AARS2 ELOVL1 VDAC1 TRMT1 RPL18A DDX6 DNM2 SGF29 SLC1A3 ATAD1 ZYX GPRIN1 HNRNPA0 FASN CASK SUPT6H VCL SSR1 ACOT2 IKBKG PRPF8 LYAR COMMD2 ACTL6A GLO1 UBE2E1 FLAD1 DDX20 PLOD1 CALD1 MYH10 CAD SAP130 MON2 RRAGC TIPRL TUBB4B ATP2B1 TAF15 SLC25A13 ORC5 COPB2 SKA2 TFRC TRAP1 HSPH1 PABPC1 RAE1 PGAM5 VPS4A RBM10 RBM39 LRRC1 PSMD4 SULT1A1 HSPA5 RPAP3 CUL4B NOP2 SEC22B DNAJA1 GMDS MTMR6 RUVBL2 XRN2 ATP5MF DNM1 TP53 RCN2 SCO2 YLPM1 CASC3 ALDOA WDR3 RPL37A KPNB1 PRPF3 DHX9 DNAJB11 TXNDC17 HM13 SMARCC1 PHAX NUP205 RIF1 HAUS4 PSMG2 PYGB CEP43 CDC73 PFKL GNAS CLCC1 LSM14A DDI2 ARL8A AP1M1 NME2 IPO7 TLE3 AAMP TMEM167A RPLP2 CAPZB SPTBN1 PPP6R3 WDR82 UBXN6 TIMM44 ATP5MG RPL28 SEC61B HNRNPUL1 TXNDC5 MAVS LARP4 SPDL1 PSMD1 RMDN3 ECPAS AP3D1 SLC7A5 DDX56 TNIK GTF2F2 DHX15 DYNLRB1 ATG3 CMBL NAA50 FNBP1 MTHFD1L RPL24 NUP88 RFLNB CIP2A RPS26 RPL12 OFD1 U2SURP STIP1 GALK1 RPS9 PCNP PTBP1 CHTOP AGPS PRPF31 DNAJC8 CIC RNF113A HINT1 MRPS27 AP2M1 NTPCR ABCF1 ARPC3 RAB1A GLUL RPS24 ISYNA1 C1QBP MRPS35 RPS16 CHD4 SDE2 CAP1 PGRMC1 STRN ACTN1 RRP12 XPO5 IMPDH2 PIP4K2C BSG CYC1 COPS6 SF3B2 RBM7 ERP44 SSR4 EEF1G DDX21 LDHB VPS45 ICE2 PACSIN2 GSTM3 THOC5 SIN3A EXOC6 TIAL1 IGF2BP3 RPS3 MRPL39 BRAP CHD8 YWHAE YWHAZ SNRPA THOC6 TSN TES CTNNB1 U2AF1 PEX14 SNRPF COXFA4 SNX4 RPSA WTAP VBP1 RHOA PEF1 IDH3B SH3GL1 EXOSC9 ESYT2 ERC1 PDCD6 CCAR2 XRN1 DDX24 ALDH1B1 RPS14 RPL18 EHBP1 ZHX3 FKBP3 SMC4 PAIP2 CPSF6 EPPK1 DPYSL3 WDR12 GPATCH8 DARS2 SH3KBP1 ARGLU1 UBAP2L ESYT1 PSMD6 PARN PANK4 RANGAP1 HDHD5 TMPO SEH1L DSP TAF7 ELOB ALDH2 RPL3 PRPF6 SF3B6 PSMB5 FSCN1 LSM12 DDX17 DDX47 IK NIP7 MGA GCN1 PPM1F THRAP3 MCM7 WDR11 SNTB2 LRPPRC SEC24A EIF4G3 ARF5 UCHL1 RPL14 SLC1A5 STXBP3 TSNAX CAPZA2 PRKAA1 TBC1D15 DNAJC13 WDHD1 SF3A2 EML4 IPO8 GRB2 NEK9 SF3B4 PSMC5 PPP5C YTHDF2 NCAPD2 GDI2 TLN1 ITPA EEF1A1 FLNA DCP1B ATP6V1H RPL30 AGFG1 ILKAP DNMBP ATP6V1B2 NOPCHAP1 OGT MARCKS DOP1B PPP1R12A COQ8A LIMA1 ADK RAPH1 NANS GNA11 SYNJ2 CALU ECHDC1 PRP4K STT3A KIF5A KIDINS220 PPP4R1 PRKDC CNOT3 TBCA PRRC2C SEC61A1 FAM114A2 ATXN2 LYPLA2 HDAC2 SRSF2 CCAR1 SPC25 FBL CPPED1 BRD4 PSMA6 GEMIN5 DAZAP1 MAPRE2 SNX2 G6PD NAF1 INA ATP5PO ELOC CTNNA1 GNG12 SUCLA2 PEG10 SFSWAP SEC23IP STOML2 NCBP2 ATP6V1E1 ATP5F1C STRN3 WBP2 MRPS9 CHAMP1 CHMP2B HSPA2 AP3B1 PCCA HNRNPC SMARCA4 DIP2B SQSTM1 PRUNE1 AIP CAST AK4 PTCD3 LSM3 COPS8 ARPC1B PDRG1 SRGAP2B RPRD1B WDR77 PRDX3 OSBPL9 GIGYF2 SMAP1 SMC1A PHKG2 FHL1 CHLSN IP6K1 MAPRE1 INPP1 SART3 COMMD3 PAFAH1B1 VPS51 USP48 CNN3 AASDHPPT EIF3J TSLIG3B PDCD6IP NAP1L4 PSMD9 TUBB TBC1D5 USP9X DDX1 MBNL1 MRPL22 GOLGA3 ITSN1 UBE2O PCBP1 PFAS DHTKD1 RPLP1 NUP62 OPA1 SRSF3 ARPC4 CLASP2 PSMD10 PCNA EEF1E1 SPAG9 UBAP2 PPP4R3A CRNKL1 DDX27 RCC1 SLC2A1 TXLNG LARP1 FIS1 HMGXB4 HELLS PELP1 PRMT3 RACK1 RBM4 RAB21 SRM GRHPR HSPA8 LIN28B RPS10 CHMP5 PICALM TJP2 PKM CTTN AKR1B1 COX4I1 PC EPB41L3 SCFD1 EPB41L2 CIAO1 RBBP7 RPS11 SNRPE RPL35 ZNF326 AAGAB GNAI2 FLOT2 ACTA2 PDIA3 MXRA7 CNP NUP54 LIG3 ACTR1A PRKAB1 LSM1 CTBP2 GNPNAT1 TKT POLR1C PFKP NSF PPP4C MTAP ADRM1 ALDOC HNRNPUL2 NPEPPS ZC3H4 NUP214 SERPINH1 GTF3C1 SNRPC SNU13 MSI2 HSPD1 RPN1 TNIP1 ACTR1B STX16 ATRX PSMD7 ZBTB21 COPZ1 GANAB MED15 FKBP5 GPD2 EBP PCK2 WIZ SRRT WAPL ARID1A PTPN13 ATP5F1A USP22 WASHC1 AHSA1 NCBP1 EEF1B2 LRWD1 CCDC6 SGTA RPS7 CUX1 TRMT112 PRPF4 NUDC HECTD1 SCML2 ATXN2L DDX3X HEATR3 AMFR MAP7D3 HNRNPA2B1 PDLIM1 PYCR2 ARL6IP4 DDX51 SSB STK38 RPS20 NELFE COPG2 EIF4B DDX19A SCAF4 EFNB2 ALDH5A1 ANKS1A PRDX1 LIMD1 RRP15 PLAA DNAJC21 SCYL2 COMT SYNCRIP CEBPZ PRKAG1 GSPT1 SF3A3 KPNA3 STXBP2 LTN1 CSRP1 COASY SUPT4H1 HNRNPH1 RARS2 PGM2 PDXDC1 SLC25A4 TOP2A NRBP1 DNMT1 RAD50 LGALS3BP ANXA7 LRBA WDR18 UBXN1 SMC3 PAIP1 TUBG1 SMC2 FNTA RSRC1 SF1 MAP2K1 SND1 HNRNPAB NUFIP2 CCDC50 CKAP4 ETF1 PSPC1 PARK7 LUZP1 TBCE LETM1 TTK PPP1CB RBM27 MAT2A PDCD5 HSPA4L PLBD2 GMPPB ARF6 PPP1R8 BSDC1 OSBP TIMM23 FTSJ3 EDC3 PSMC2 USP14 SFXN1 USP24 UNC45A MEA1 KRI1 H2AC21 TBCB LUC7L3 CTSC ABCF2 HSP90B1 TFG PSMC6 CSTF2 FAM133B MARCKSL1 HSPA1A ACAT1 RPS19 NUP58 EIF3L YBX3 NOC2L HSD17B12 ARF4 GLDC CNOT1 GFM1 SYNGR2 CSE1L TPX2 LSM8 PRDX2 CBS DIAPH1 VASP H1-2 MCTS1 TMEM97 PPP2R5D SDHB RFC5 LMNA HNRNPH3 HDGF IDI1 CS ELMO2 PIN1 PGAM1 NSDHL LUC7L2 IGF2BP1 BID MRPL49 RBM26 ACAA1 SAP30BP FUBP1 KIFBP EMC1 ARFGAP1 PRKCI GAPVD1 GMPS PM20D2 KDM3B BICD2 GOLGA5 ALYREF VAPA PABPC4 ATAD3A SLC16A1 RRM2 XRCC6 CDC123 ABRACL SRSF4 KNTC1 XAB2 FKBP8 ZNF207 RNF20 RBM28 AKT2 AHCYL1 PYM1 ARF1 TTC1 UFSP2 PGRMC2 PALM2AKAP2 MAGOHB MRPL10 PAXBP1 CLNS1A ACTN4 RPL22 STUB1 PCMT1 SCAMP3 DARS1 DDX23 PPIG DENR UBQLN1 FADD PURB NDUFA9 H3C15 RPL7L1 FAR1 DCTN2 CCDC47 TSG101 NUMA1 KIF21A MCM3 YARS1 HTATSF1 HCFC1 YTHDF1 WDR36 PPIE CAPZA1 EGLN1 CBX5 CDK1 GART MYL6 SNCA CAND1 FMR1 RAN EIF2B3 TFCP2 ZW10 RAB11FIP1 NUP85 TPD52L1 MYBBP1A CAMSAP1 PAWR TXNL1 U2AF2 SMS TEX264 ANXA4 CNDP2 RPS23 GTF3C4 NXF1 BYSL UBE2Z PRDX5 DPYSL5 PYGL SFPQ HACD3 RRP1 CLTA PLCG1 TPR CWF19L1 RAB10 ARHGEF2 FLOT1 CSK TP53BP1 PDCD11 AHNAK UBA6 GPN1 GTF2E2 ANK2 NUP98 HNRNPD PFDN5 HK2 RPL13A RPL8 HSPA9 ATL2 SLC25A1 ARPP19 MCCC1 ATP5PB SPART UQCRC2 TRIM28 SUGP2 PRPF19 NOP58 TRABD EXOSC8 LPP SH3GLB1 GLUD1 RPL23A GBF1 CD2BP2 METAP1 XIAP IGF2BP2 CSNK2A2 TRAFD1 GPHN ANXA5 OSGEP TARS1 APEX1 NAMPT RPS13 SLC33A1 PRIM2 TUBAL3 MAP1S RPS18 GLS ARID3A CSTPP1 ASNS COPB1 HK1 TRIM24 CAPNS1 STAT1 CCDC85C TARBP1 RPS2 UCHL5 CLTC POLR2I DDX18 SRP54 QPCT SGPL1 MRPS21 NOLC1 H4C1 ENOPH1 VCP KCMF1 EIF3D PRCC IDH1 CKB EIF2B4 TMEM201 USO1 RAB7A ELAVL1 CARM1 RFC4 KIF2A USP15 MAP1B EIF3M SHMT1 ALDH7A1 DCTPP1 BACC1 ANAPC4 IPO11 HSPBP1 EIF5A BRIX1 CARHSP1 LCMT1 UFD1 EPS15L1 GTPBP4 SUB1 ALDH9A1 LSM2 PTGES3 TBCD CWC15 ANK3 KDELR2 NUBP2 DYNC1H1 HACL2 TMF1 DEK ZC3H11A CSRP2 API5 FEN1 STAT5B FXR1 GATD3 DPM1 RPL11 SUMO1 IMPA1 UCK2 KLC2 HSP90AB1 PARP1 MACROH2A1 NSA2 INF2 TMEM263 PDS5A SKP1 IFT25 KIAA1671 FIP1L1 MYH9 BASP1 STAM BCKDK H2BC3 OAT ASRGL1 OSTF1 ATP6V1F SRP14 CLIC1 SNW1 SLFN11 MPI CPNE3 MRPS34 SMCHD1 EPS8 RBM12 MOV10 DYNC1LI1 ESD EIF5 NHLRC2 XPNPEP1 VPS29 VDAC2 CNIH4 LMAN2 RXRG NPM1 COX15 USP10 NPM3 MPDU1 C2CD5 LYPLA1 EXOC4 RABGGTA TJP1 PGD PML DKC1 ATG7 HNRNPF TMEM38B LONP1 AK6 NCLN EIF2S2 NIPBL TACC3 NUP133 PPP2R1A RAB5C STMN1 WDR45 PALD1 BAIAP2 CRK ST13 PTPN23 HNRNPM DLG1 SEC63 PSMA3 MAD2L1 PPIL1 LANCL1 BCAP31 DSTN RPL27 COPS5 GLOD4 KRT8 LIN7C RBBP5 RPL10A BCCIP BAG4 EPRS1 PRRC1 IRS4 NSFL1C CARS1 HPX DIABLO ARCN1 HDGFL2 PDIA6 EIF3K RBBP4 HSP90AA1 TMTC3 PES1 IRAK1 UFM1 GLRX3 MRE11 TOR1AIP1 PPM1G ANXA6 NME3 PGLS DPYSL2 BAG2 ACAT2 TMX1 PCCB AP2A2 DPY30 NUP155 CELF1 CEP170B ATP5ME KIF11 PPP2R2A COIL CANX TMEM11 NOL6 RPS21 TBC1D4 TPD52 RCC2 PSMD14 NT5C2 CFDP1 PSMF1 CBX1 NUCKS1 SMARCE1 RANBP2 PUS1 ARID3B NUP153 ARL3 HNRNPA3 NDUFS3 RPA3 NUP35 CIRBP EIF3I ACTR3 LAS1L HDLBP EPN1 EIF4G1 RPS5 COPS4 NLE1 SORD SUMO2 SUPV3L1 JPT1 MCAT MAP2K3 FKBP1A RPL38 IQGAP1 HAUS3 SNRPD3 NDUFS2 LIMCH1 PSMD3 DBNL DRG1 RPS27 ANP32A CYB5R3 WNK1 CHERP HNRNPU RRM1 TOMM34 PFDN2 EBNA1BP2 RPL36 CDV3 AGTPBP1 MRPS22 TCOF1 CMAS REPS1 RBM22 KATNB1 BPNT1 PDLIM5 CLINT1 CPSF2 ARHGAP17 PSAT1 HADHB MYO6 SNRPA1 MAPK1 APRT EIF3F MAGED2 EIF6 PPP1R2B YTHDF3 GNAI3 RAP1A SPTAN1 ACO2 DCAF7 DDX5 NDUFAF4 CSNK2A1 WRNIP1 JMJD1C POLR2B ABLIM1 LMNB2 CDK12 GRWD1 VIM ADNP NARS1 AKAP12 SLC25A11 UBA1 IPO5 TPD52L2 NDUFS1 TP53BP2 SELENOS CHORDC1 EP400 RPL31 PRRC2A EHD4 SF3B1 SREK1 UQCRC1 CDK9 SELENOK RBM14 TWF1 RPL29 DBN1 KDM1A SPR ATAD3B TRA2B ICMT NOL11 PSMD12 NDC1 SPIRE2 BCAT1 CDKN2AIP RRP1B PPP1CA DYNLL1 CTNND1 SRP72 FARSA LAP3 RCOR1 RBM17 SBDS SRRM2 SNRPB AARS1 RBM25 HUWE1 MYO1C PSMA5 RPL32 TXLNA KPNA4 SKIC8 SAP18 NAA10 PRPS1 UBE4A PFDN1 RRAS2 HMOX2 FDFT1 SNX9 GPKOW TAGLN2 FECH CBX3 ACTB SRP19 RTCA GTF2I RPA1 ZC3H14 NT5DC1 CERS2 CDKN2A NIFK DDB1 ECH1 SHMT2 EXOSC6 DNAJC7 P4HB AGL HPRT1 YBX1 AIMP1 MDH2 TIMM13 NUP160 RPA2 MLF2 RRBP1 EIF4G2 ARFGAP2 RPLP0 PSMG1 FAF2 TOP1 CDC5L TARDBP RPS4X COPS2 DRG2 WDR70 PPP2CA AHSG XRCC5 APLF SCAMP1 FASTKD4 NDUFA5 MYO1D USP5 RPL10 PDHA1 XPOT ZBTB33 MYL12A SLK SNRPD2 GATAD2B SRSF1

Column: mbc-29-1258-s002.xlsx-VCP_APEX_interactors-Gene_Symbol
Caption: Click here for additional data file
Genes (39): AP3M1 UBXN4 UBQLN1 RRM2 LSM2 SEC24D C2CD5 ACADSB UFD1 NSFL1C EIF4G2 ABLIM1 SORD DNAAF5 CNBP CUL4B SELENOS TIMM23 COMMD2 AP3D1 STK3 BCAR1 AP1G1 NUP214 ASPSCR1 UBXN1 NMT1 TBCD TMEM201 CNIH4 UBE4A UBQLN2 VPS37B GRHPR PGLS VCP HINT1 PTPN23 BCAT1

Column: mbc-29-1258-s002.xlsx-VCP_BirA_interactors-Gene_Symbol
Caption: Click here for additional data file
Genes (91): PGLS NSFL1C GSK3A GOLGA3 NDUFA13 IP6K1 SEC31A FLOT1 AKR1B1 EIF3K AIP TSG101 VCP POLR2I STIM1 HNRNPUL2 SNU13 MRTFB PDIA3 MRPL39 H1-10 KNTC1 RPL29 TRIP6 NME3 IRF2BP1 UBXN7 VCL UBXN2A ATP5ME VCPIP1 CNDP2 NUDT2 UBXN6 MAP4K4 BRIX1 CLIC4 ACAA1 WIPI2 GRHPR CMAS GSTZ1 MGMT UBXN1 COX4I1 PSMD1 UROD DDAH1 PARK7 UFD1 CSN1S1 ERP44 IDI1 UBE2J1 ASPSCR1 OSGEP GNA11 PDXP AUP1 HAX1 ALKBH5 SELENOS UBE4A BCKDK NGLY1 ATXN3 DNM2 CTNND1 PSMF1 MRPL10 SEC13 DYNC1LI2 VPS4B BRCC3 PGM2 EMC1 UBXN4 CDKN2A ACTR1A NPLOC4 GLUD1 KCMF1 CSN2 IMPA1 NT5DC1 NOL6 YBX1 DYNLRB1 FECH PKN2 COPZ1

Column: mbc-29-1258-s002.xlsx-VCP_FH_interactors-Gene_Symbol
Caption: Click here for additional data file
Genes (45): VASP AP2B1 RHOA ASPSCR1 UBA52 AHSG FAM120A MYO1D SNRPD1 ANXA11 HPX CP HNRNPH2 SPAG9 PRMT5 POLR1C ADSS2 USP14 TLE3 UBXN2A NOC2L VCP DERL1 PLBD2 ADNP SORD PSMD1 MON2 TP53 RPS27L HAUS4 MED15 USO1 MTMR14 CAPZB STIP1 HINT1 SELENOK NIFK SELENOS RBM25 MGMT RPL7L1 PSPC1 CORO7

Column: mbc-29-1258-s003.xlsx-Ltn1_scoring-Gene
Caption: Click here for additional data file
Genes (2265): NAA15 WDFY1 AQR MYL6 KEAP1 SH3RF1 MCMBP AHCYL1 RPL29 ZSCAN18 SET RANBP2 KLC2 RAB3GAP1 HNRNPA2B1 IQGAP2 NOPCHAP1 MRPS22 AP3S1 ABI1 GATAD2B STAM KLC4 CTNNBL1 TUBA1C H1-2 MSI2 PSMD7 RNASEH2A UBE3A MAP2K7 ATG3 TAB1 WAPL ARK2N DPYSL5 CACYBP NUMBL PSMD2 SH3KBP1 RPL4 APBB1 DNAJA2 UQCRC1 RAB5C SMARCD2 STK3 MRPL3 CHAMP1 HPRT1 QPCT STK38L GTF3C1 UBFD1 MRPL9 RFLNB ENTR1 ETFA SNRPD3 KIF2C NUCKS1 MTR COPS3 MTPAP OCLN GART SSB PRPF3 NUP85 RBM17 JPT1 YWHAQ HADHB FASTKD5 RPLP2 YWHAZ IPMK ANXA2 FAM91A1 ERBIN KIAA1191 RPL26L1 RPL34 CYFIP1 COXFA4 CYRIB PSMG1 CSTPP1 DNAJC8 RBM27 MPP1 PSMD6 EEF1D TIAL1 CTBP1 NSUN2 RPL28 MCM2 UBA1 C1orf198 LENG8 RBM10 RPAP2 AVEN LRRC40 EIF2B1 FXR2 STRAP PKM POLR1B SCYL3 MCAT CIRBP BRD3 HSPA4 ATP5PO HNRNPL PELO MAP7 SHMT2 ESYT1 TXNRD1 DNAAF2 BCAT1 CDC25C SYNGR2 DSP RAD51C SNX9 TSFM MCM7 H2AC21 MRPL19 GNB1 RO60 ANP32A CPSF3 TIMM50 WBP2 ASS1 DNAJB11 MED1 BRIP1 SPEF2 MRPL16 CSRP2 KBTBD6 YKT6 SRSF2 GYS1 RPS7 ANXA6 TXNDC9 PDCD4 NT5DC2 STT3A KRT19 SCIN OTUB1 PRMT3 LPCAT1 FCHO2 CFL1 PML PPP1CC RIC8A KPNA1 PABPC4 MRPS9 SPINDOC EDF1 RBM33 HSD17B12 PRDX6 NT5C2 TTF2 ALG13 CDC45 SNX2 IFT27 EIF4E2 XRCC1 LETM1 GINS1 SEC22B RPL27A ATAD3A HSPA14 MDN1 SPAG5 NPTN ELOVL5 PPP1CA SNAPIN CPNE1 OSBPL8 TECR POLR2M TRMT11 MRPL55 DVL1 MRPL38 FASN LTA4H LRRC49 ACTR2 PPIH EEF2K DDX5 CTPS2 SNF8 THUMPD1 AARS1 AIMP2 DPYSL4 HAUS7 LMNB1 GLUD1 DPM1 CIP2A HSDL2 SF3A3 POLR1C AAAS TNPO1 EXOC4 FDPS ZNF518B SUMO2 PRPS1 PUF60 PRMT5 VAPA BTAF1 PCM1 SERPINH1 GTF3C5 POLD1 DHX15 EIF3G SMNDC1 HSPH1 WIPI2 TLE3 KTN1 CAPZA1 THEM6 NCBP1 UBE3C RIPK2 ATG7 FKBP5 RPL8 TRMT112 MRTFA TXLNG NEK9 CELF2 RPL15 SF3A1 SEH1L EIF2A DNAJA3 EEF1E1 CARM1 ELMO2 DHX29 PDXDC1 PDCD2L PSMD4 RFC5 PFDN4 GPN1 ARHGEF2 COMMD4 DNMBP SRRM2 DHX38 AGAP3 SRGAP2B UBR4 VPS4A HELLS RBM25 STK33 FAU MRPL20 DUS3L AP3D1 PSMA1 PPP1R9B C1orf35 ASF1B SCAMP1 HECTD3 DCTPP1 GFM1 ATP6V1E1 RPRD2 ATXN2 COPRS TAB2 QTRT2 ILK SRM PDXP CDIPT HNRNPH2 STUB1 CCDC97 EBP NUDT10 MRPL32 SNX6 CACTIN NEMF NOP2 RPS2 PLEKHA5 ADSL RPL36 MTMR6 EXOSC10 PFDN5 PPP1CB PGP SH3GL2 MRPL18 RPS15A AGTPBP1 RNPEP TBK1 TPI1 SEC23B PALM2AKAP2 HIBCH DPYSL2 RER1 NT5C3B PCNA SMG7 PPP1R10 LRRC41 HGS RPL10A CRNKL1 VPS26A MNAT1 LIN28B MSL1 NUP155 TARDBP RFX1 CEP44 CHLSN SENP6 HSPA9 CLNS1A XPO7 TBCB ILF2 PBK EIF5 ATG4B NIBAN2 RAPH1 NCAPH RTCA DHX9 ARPC1B ARL3 STRIP1 CCT5 ATP1A1 ERLIN2 MRPL58 HSD17B4 CHD8 DYNC1H1 ZHX3 COPZ1 HECTD1 MRPL41 IMPDH2 RB1 PTPN9 CTPS1 BPNT1 CDC16 APEX2 NSFL1C OGA HPF1 STAT3 RPA3 CSNK2A2 DBN1 TFG ATP6V1B2 HSPA5 CDC27 LRRC47 ZCCHC8 PDIA3 NAA35 GTF3C3 NUP37 NUP188 SLC25A3 HACD3 EIF3C MRPL50 ERICH1 RARS2 CPSF6 MRPL47 STK24 RRM1 POLR2C RPAP3 CIC PUS1 SNX30 HNRNPA1 ANAPC5 ZMYM4 RDH13 SF3B6 TBPL1 NELFCD KIF4A DHRS7B TANC1 POLR3A TPD52L1 TUBB6 RANGAP1 IFIT5 LAS1L CNN2 DIMT1 ACADM IQGAP1 SUGP1 PEBP1 CCNT1 SMS PGD SLFN11 RFX5 RPS5 PPP3CA RPL37A MTPN ARL1 GLS HNRNPC EZR RRP12 KCTD12 AP3M1 RDX ABLIM1 RPL12 ARF4 NUFIP2 MYL6B ATE1 RABL6 RPN1 LIMCH1 ARHGAP21 GLOD4 STOML2 NUP98 BUB3 PDHA1 XRN2 NELFA PSMC3 GIPC1 RNASEH2C ELAC2 SSR3 HNRNPD NOLC1 PAIP1 TUBB3 TTC19 XRCC6 RPL18A MTHFD1 GRB2 NUP214 SMU1 RPL31 TPGS1 PALD1 PYM1 DNAJA1 PICALM AHSA1 CLMN KRT75 HSPD1 ACOT7 PDLIM3 GTF2F2 PRIM2 UBE3D YTHDC2 ACBD3 EEF1B2 ZNF598 ATL2 EIF3I MEPCE CKB POLD2 MRI1 EMC2 COIL CSTB PIP4K2B NBN WWOX JUP CCNK PHACTR4 LAGE3 HDGF IPO5 PRMT7 SNAP29 CUL4B ACTR1A MAPRE2 VCPIP1 MARK3 PSME3 PPIE RAB7A TCOF1 HAX1 TFDP1 DDX42 KLC1 TP53 STK4 PRKCI ELF2 SORBS1 GPBP1 THOC2 TBL3 PSMF1 DHX30 PIN1 SMC1A RNF113A PCYT2 SLC25A1 MRPL30 PALLD PPM1G SUB1 TTN PFDN6 NDUFS7 TFCP2 UBAP2L GTPBP1 BYSL SCD KDM1A PSMC1 COQ8A TMEM33 H4C1 SUGT1 PRPF19 ATP5F1D HSPA1A DLGAP5 VPS25 NDUFS3 FUBP3 STXBP3 PDK1 PMPCB HNRNPM GNPDA1 TEX10 IDH1 NHLRC2 LASP1 ZBTB33 CFAP298 MRPL46 GNL3 NME1 PRRC2B ACOT1 AK9 EIF4ENIF1 CALU RPS14 CLCN7 CBX3 USP47 DDI2 NOM1 HAUS6 CHMP2B CDK11A CLIC4 SF3B1 DNAJB1 CLPTM1L NAE1 MATR3 GTF2E2 SNAP23 MRPS34 SKP1 EHD4 GEMIN4 COPB1 DVL2 COPS2 DNAJB12 SPDL1 NUP93 PCMT1 LCP1 PRPF40A CPVL COPS7A CHMP4B SKP2 PABPC1 TRIM33 EIF3D WASHC5 IPO9 PPM1B RPS24 AP2A1 PSMC6 NF1 MCM3 BCLAF1 MLH1 CLMP OGT PGRMC2 TCEAL4 USP5 SNRNP200 RAE1 GPS1 MTDH ALDH3A2 LMCD1 PKN2 ALDOC FAM107B DARS1 FERMT2 MRPS7 CUEDC2 CIAPIN1 PPP2CA SULT1A1 GOPC CC2D1A FBXO5 TUBB4A ANKRD17 KPNA6 STAT1 CAPZB EIF5A SGPL1 AKAP12 DTL RPL38 LRRFIP1 FUBP1 PLA2G4A TPD52 XPO1 HAUS8 SEC61A1 PTDSS1 EDC3 ZNF318 SMAD2 SMPD4 ACO2 ARHGAP35 IFT25 RADX ATP2A2 KDELR1 LIMD1 NPM1 EHBP1 PRPF8 DVL3 PSME1 API5 ZNF622 IVNS1ABP YWHAB ATXN2L ADSS2 MAEA LPP IRF2BP1 FDFT1 IGBP1 MMS19 PHGDH PHAX MB21D2 VARS1 CDKN2A SLC25A4 FNBP1L COQ8B PGM3 KHDRBS1 AARS2 RPS27L CCT7 CDK1 IPO7 ACSL1 DCP1A ARHGAP17 MRPL44 PDCL MRPL39 ALDH1B1 PAXBP1 DDX47 NUDC WAC WDR11 WDR44 PI4KA CNOT1 NCKAP1 SCAMP3 MRPL52 IARS2 CAST RPL11 ABCD3 BICD2 SRPK1 DARS2 RELA SNRPD2 SCML2 LSM14B RPS13 IDE DCTN2 SLC25A5 GTF2F1 TFIP11 ACAT1 MTA2 SCFD1 INF2 KIF5C POP1 YARS1 RPL22L1 CDC73 JAK1 ATP5MF ABCF3 DKC1 RPS16 TNIK WDR83 YBX3 PRKAR2B EFTUD2 IDH3B BUD23 CTNND1 HSPA4L CMTR1 CD2BP2 TRMT1L PGAM5 LRBA AP2M1 CBL YIPF5 RARS1 UBE2M CAMSAP3 MAPK9 PSMD8 ATP5MK PSMA5 DUT PARD3 MYO1B CNOT10 MDH2 EPB41L2 KRT10 RAI14 COASY RNH1 MAP1S TACO1 AASDHPPT PPA1 SYAP1 WBP11 ZFYVE16 CHAF1B YIPF6 MRPL22 MRPL13 TRIM25 MAPT PPP2R1A NUDCD3 CHMP5 VBP1 OSBP SKIC3 ACTL6A ZRANB2 TOP1 BLVRA ARPIN PTPN13 PDE12 GNE EPB41 KPNB1 MTHFD1L FEN1 SNX27 KPNA3 RPN2 NAA50 TMPO KDM3B SRP54 XRN1 PDAP1 GRSF1 EIF3H MYO5B MAP1B RPS11 RPL9 SNW1 KIFC1 MRPL2 FASTKD4 POLA1 SYNCRIP TXN MARCKS EIF4G1 SF3B2 FAR1 SHROOM3 POLR1A HNRNPK DNMT1 TPX2 DIAPH3 STMN1 ADNP CBS SEC61B PRMT1 SFXN4 HIGD1A KRT77 DYNC1LI2 TUFM KRT1 ALKBH5 SFSWAP ACLY CCDC47 DLD RPL10 ZYX DNAJC7 CAPN7 KIAA1143 PDCD6 TARS2 PFN1 GPHN ITSN2 LBR SRPRB CEP170 PFAS TES KRT2 LDHB ADH5 ALDOA CAPN2 RNF40 SCYL2 KPNA2 NUP153 BAG2 MRE11 UBXN1 SDHA AFG3L2 HSPE1 MRPS31 PRPSAP1 LSM8 RPS27 ANK2 BZW1 MCCC1 MAP4 EARS2 MTREX KHSRP RPS23 SNRPC HS1BP3 DDOST USP7 PFKM RPL22 KYAT3 LRRC59 PSME3IP1 NACA BOLA2 TIPRL HSPA8 TBCA OXSR1 EIF2AK2 AIF1L PHB1 TUBG1 TRAF4 LARP4B TOR1AIP1 AK4 SRP72 COL1A2 CORO7 PSMA4 HAUS3 EYA3 HSP90AA1 CSRP1 MRPL10 CIAO2B BCCIP TEX264 ASCC3 ECPAS CSE1L PRDX5 CAPZA2 HAUS2 PUS7 UBE2E1 COL1A1 EEFSEC UFD1 PSME2 RBM14 UHRF1 FLII TPM3 CASP8 EIF4H FAM114A2 AIMP1 TXLNA SPC24 NPLOC4 LUC7L2 SRA1 FUS WDR62 WDR77 NEBL CCAR2 RFC4 PSMC4 MYH14 PARP1 SNUPN USP9X ORC3 CSTF2 KRT6B NSRP1 LSM14A NCAPG MYBBP1A CA2 PTPN1 PAPPA2 PDHB CHERP DPY30 EIF3F NUP62 RANBP3 P4HB ZFR ABR DRG2 TRIM21 PPIA NECAP2 AAGAB NOC4L BABAM1 AAR2 PXN NOSIP MAP7D3 PRUNE1 GTF2B WDR70 FXR1 TRMT1 SMG9 SFXN2 YBX1 TPP2 ARPC4 RPRD1B RAB14 MRTFB GCN1 EEF1G MYO6 ATAD3B TYW3 MCCC2 SLC25A11 SUPT5H LDHA LSM12 ADD1 DDX56 JMJD1C PPM1F HNRNPAB DSTN RTF2 GRWD1 IDH2 HNRNPLL AGFG1 SF3A2 ZC3H14 CYB5R3 ANKRD28 PLS1 ARF5 TMCO1 PPP2R5D UNC45A RTF1 APRT EIF2S2 RPL27 MRPL54 BASP1 PC SNRPE CAD MBD3 TELO2 AHNAK ANK3 CBX1 CAPNS1 CNN3 AK6 SNX4 TUBGCP3 IDI1 ST13 TIMM44 NUDT21 SDE2 PSMD3 DDX39A LSM2 XAB2 MRPL45 KRT16 TBC1D19 ENAH TBC1D10B CPNE3 PSMD10 LSG1 KRT6A LYAR OAT PAF1 MRPL1 CLTC ZC3H11A ALDH9A1 WRNIP1 CDV3 GSTO1 HLCS ARAF PTCD3 NAP1L1 ACACB PGK1 GAB1 BCKDHA GDI1 PLAA UMPS EIF4B DDX1 SMARCE1 DNM2 NDUFS1 UBA2 COPE IPO4 GABPA MTA1 RNF214 QNG1 GPKOW HK1 AGL SRP14 EPS15L1 ATP5PB SRI GAPVD1 CLIC1 TTC28 INTS9 UBR7 HK2 SRPRA PFKL WASHC4 RCC1 CPSF2 MAP4K5 TBCE NEDD1 COPA DOCK4 PRDX1 DHCR7 PPAT RPS10 HNRNPA0 GPX4 POLR2E IST1 BRAP EIF2B5 SEC16A TBC1D15 UBE2L3 LTN1 PNP RAB3GAP2 ELOA ACTN4 CAPRIN1 SNCA UBA52 RPS6 MAP3K7 H3-4 MCM4 AIFM1 EFHD1 ARFGAP2 PCK2 NUP133 RPA1 HSPA2 TCERG1 CCNB1 PFDN1 VPS13C GDI2 IBTK SLIRP FNBP1 RPS26 CSNK1A1 AFF4 TUBA1A DENND4C AGK HDAC2 SQSTM1 CHORDC1 PRCC FANCI ESD ZNF207 MRPL43 RPS18 MICALL1 SYNRG COPS6 QRICH1 TUBB2B TJP2 SIRT1 EIF3E VCP HARS1 ACTA2 KIAA0930 HBS1L GSTP1 ARHGAP1 RPS3A RFC2 ARID3A GTF2A1 FLAD1 ATIC ARFGAP3 DDX21 RUFY1 FECH BAG4 ACSL3 MFAP1 SF3B4 TUBAL3 CYLD NFIA CCT4 VPS50 CARS2 IDH3A WARS1 ANKFY1 PRKAR2A TM9SF3 NRDC RNF20 AEBP2 NCK1 HAT1 PTK2 PRDX3 VPS35 APEH PAICS FBL ADAR MTAP CAPN1 RSRC2 LRWD1 ATG4C WRAP73 PARK7 KIF21A PSMD13 YWHAE LONP1 WDHD1 TAGLN2 PSMA7 SLC25A10 RPA2 NDC1 TRIP13 MPG EIF4G3 PSAT1 LARP7 BUB1B EIF4E PCID2 CHCHD3 RCN1 RNPS1 TLN1 FKBP8 WDR41 VAMP3 TRAP1 SDF4 PCYT1A MRPL37 NASP RPP30 RPL23 IPO11 TMEM263 SND1 ABCF1 FAF2 IRS4 NMD3 ADD3 ORC5 MCRIP1 CDK9 CCT6A PA2G4 INTS11 XTBD1 PPIP5K2 MARCKSL1 RBBP6 NR3C1 PHKA1 TSLIG3B CAMSAP1 VAPB PPP4R2 PSMC2 FHOD1 MYO1D GPATCH1 KRT18 KRT8 IK ATP1B3 TACC1 UCKL1 IRAK1 YAP1 ETF1 R3HCC1L DAZAP1 EPB41L3 EIF3L COPB2 SAMHD1 ACACA SIN3A PMM2 AP2S1 CLTA VTA1 GET1 SMC4 DDX19A TUBB2A KARS1 RBM22 KRT5 DDX6 UCHL1 GPALPP1 EXOSC6 ISY1 MRPL23 VPS28 TWF1 USP14 KATNA1 COMMD8 ENO1 SFPQ ACOT8 N4BP1 GGA2 COPG2 PLIN3 GADD45GIP1 BTF3 PYGL CANX RPL19 CCT3 FLNA CYFIP2 RCN2 NARS1 H2BC3 S100A11 IRF2BP2 RPL35A CDKN2AIP EIF3B RPL17 MDC1 RPL23A SPAG9 VIM NANP SLAIN1 SH3D19 RPL3 ISYNA1 REPS1 EIF4A1 DOCK7 EFHD2 RPL35 YLPM1 PPP1R2B RUVBL2 COPG1 TTK HADHA ARHGDIA TBC1D5 MSH6 LIMA1 CLASP2 ATG2B FAM120A SNRPB CUL1 NAA10 NCDN JMY RPLP1 CCDC22 EEF1A1 TALDO1 TARS1 ANXA11 RNF8 PPP1R8 LZIC GCA ARIH1 RANBP1 ELOC SYNJ2 HDDC2 KIF5B YEATS2 CMBL SERBP1 VASP FARSA FARSB CFAP20 IGF2BP2 PAK4 PPP4C PPIL4 TRMT5 ALDH18A1 MSANTD2 PTGES2 PFDN2 PES1 HNRNPR ATXN10 URI1 RECQL GATD3 PRPF38A UPRT AAK1 SKA2 UROD TACC3 EMD SORD SNX5 SNRNP70 NONO ITSN1 PSMA6 FMR1 RPL14 STAT2 MAVS TRIM28 RPS9 TMX1 ATP5MG BID MYH9 ARIH2 CYB5R4 PDLIM1 MYH11 AGTRAP VWA8 FKBP4 HSP90B1 ARL2 SEC23A MRPS18B PDIA6 STXBP4 RIF1 PASK NUP54 RTN4 ATP5F1B SRSF11 CCDC25 HNRNPU GTF2I TRIP6 NSF KNTC1 USO1 MLF2 FLYWCH2 TRIR ANKHD1 SART3 NCAPD2 KDELR2 NDUFA9 CALD1 BCR TBC1D4 CLUH HLA-A YWHAG ECHDC1 APOB HTATSF1 ARCN1 MGA AGPS ZBTB9 STRN4 MYO18A TSG101 PCF11 BAG3 U2AF1 GIGYF2 GOLGA5 XRCC4 VPS33B MAP4K4 POLR2H AP3B1 FKBP3 HMGB3 RTCB PRPS2 PHF6 PSMD14 MRPL48 SANBR RAVER1 RBM4 HCFC1 SBNO1 DTD1 PDLIM5 XRCC5 RBM12 MOB4 SLC16A1 GAK NUP160 GPI PRDX2 POLR2A NOC2L TSNAX PSMA3 SCAF4 HNRNPF RPL7 MOCS2 CBR1 MKI67 PRKAG1 CUL4A TRIM9 CAP1 LIG3 SPART MRPL12 TRMT6 DIDO1 GLO1 RDH11 SAP30BP CCT2 CCT8 EIF3J LRPPRC MRPL24 UBE3B COMMD3 MRPL53 ATRX GSK3A ENSA UBE2N CHD4 TNPO3 IPO8 HAUS4 BACC1 GMPPB ERH DRG1 SKIC8 TPD52L2 VPS16 TIMM23B HDAC5 KIF11 EPPK1 SDCBP BRD4 ANKLE2 RTRAF PYCR2 CWF19L1 SH3GL1 ACAA2 CD2AP DCP1B PPP1R13B EIF3A SF1 SHTN1 KIAA1671 PPME1 COPS4 NAMPT SMARCC2 UGDH IVD LIN7A TRIM24 SLC7A5 RPL13 CUL2 DIS3 UTRN DYNLRB1 CKAP5 ARHGAP18 RHEB ACP1 UBAP2 PSPC1 RPL24 PAPSS2 CLN6 SHMT1 PTMA GID8 C1orf52 GEMIN5 MAT2A PTPN23 MTMR1 CDC23 CORO1B CTBP2 THG1L NUP205 MORC2 PNN NELFB CEP43 PFKFB3 FHL1 SLC38A2 TOX4 U2SURP ERC1 ZNF703 FIP1L1 PEF1 PTRH2 UBE2T SMARCC1 CORO1C ANAPC1 ATP5F1A TSR1 LYPLA2 CDC37 GALK1 YJU2 DEPDC1B ARMC6 CNOT11 THRAP3 NLE1 AP1B1 RPS6KA1 CDK2 ERCC6L LSM3 PIK3R4 ORC2 NACC1 WDR82 RPUSD2 NHERF1 RBFOX1 TPR PKN1 SMARCA5 KRT17 STAU1 PWP2 RPS19 GOT2 ACAT2 DYNC1I2 RBBP7 SWAP70 RPLP0 SCRIB KIF2A HAUS5 NDUFA5 LUZP1 ITPK1 ELP6 ADD2 CPSF4 UBE2G2 TKT CTTN PNISR EIF4G2 KIFBP NSDHL RBM26 TARBP1 DDX3X NUBP2 PPP5C PYCR1 COMT HACL2 USP10 TNRC6B MSI1 SRP19 MYO1A RPS4X PGRMC1 FLNB PDLIM7 PSMB5 CP G6PD VCL ATP6V1H ZC3H4 RAPGEF6 TRAFD1 PPP1R12A WDR18 RRP1B HSPBP1 NUP50 CSDE1 CFAP36 DHX16 ICMT TPGS2 PDS5A RPL30 GATAD2A RPS3 BAIAP2L1 MYO1E HMGB1 TNRC6A PPIB SREK1 DHX36 SLC27A4 DLAT LEMD3 FRG1 NUP88 ELOB NDUFS2 GMPS TXNL1 RPL18 LARS1 RPS20 NCOA7 FILIP1L WNK1 CRKL WIZ PPIL2 DDB1 RPS17 TCP1 PSMD11 DDX20 RBMX DIP2A COPS5 ARFIP1 SKA3 SRRT USP28 EIF3M PTBP1 CRACD AUP1 CDC123 CDC5L MCRIP2 RABGAP1 GPSM1 EEF2 MRPS30 ANXA7 COL4A1 PRIM1 PIP4K2A SMC2 DNAAF10 DNM1L CSNK2A1 PAWR MRPL21 RRP1 SNX3 HNRNPUL1 TSN KRT9 CRMP1 SEC24C KCMF1 ACSL4 CFDP1 C19orf25 TUBB MSH2 PRKDC GPRIN1 RBM3 RIOK1 CNP CASP3 ZNF536 CCDC124 LUC7L3 UBE2O CALM1 SCO2 CAMK4 PPP4R3A KIF1A CBR3 SLAIN2 PRPF18 RPL13A U2AF2 PDCD5 DLG1 RUVBL1 CNIH4 NAP1L4 DCTN1 SNRPF HAUS1 EML4 DDX46 TRAF2 SNX1 CHP1 PPIL1 PRRC2A PCBP2 ALYREF STIP1 EPRS1 POLR2B CLINT1 ASNS CCS ZC3HC1 DYNC1LI1 RAB11FIP1 PLEKHA1 CSNK2B TOMM20 PTGES3 SDHB ALG1 ETFB DBNL MRPL49 HDAC1 RCC2 ANP32E MARK2 AIP CALR ZC3H18 BCAS3 NXF1 MYCBP WDR1 RCOR1 PSMD12 ILF3 NCK2 GFPT1 SSR4 PRPSAP2 APC CEP55 DCTN4 PDIK1L XPO5 GTF3C4 ESYT2 STAMBP GLRX3 UFL1 NDRG1 IQCB1 NMT1 PHF8 SMARCA4 CSK PPP6C RAD18 RPL32 FANCD2 EIF2S3 GSTCD RPS25 ATP5F1C MAGED1 SART1 EIF2D SRP68 COMMD2 TWF2 ACTN1 AHCY S100A9 PFN2 IGF2BP3 NCLN PSMC5 EIF2S1 ATP6V1A GET3 DDX39B EGLN1 ELP4 TMOD3 TRMT2A NELFE SEC24A GTF2E1 PAK2 PCCA RPL6 COPS8 WBP4 GAPDH LSR GSPT1 TP53BP2 DDX17 SLC3A2 ATP2B1 SNRPD1 RPSA PSMD1 COX4I1 RRM2 H2AZ2 IGF2BP1 RRBP1 RAD50 RACK1 RBBP4 SBDS INPP5F RSL1D1 PGAM1 HEATR3 TMEM11 ARL6IP4 CPSF7 KRT14 ILKAP EDC4 PAPOLA SH3GLB2 CDK12 AFDN SAE1 SLK SEC31A CCDC50 VPS36 LARP4 DPYSL3 ALDH1A2 OLA1 WDR45 SFXN1 HDLBP EIF5B USP16 PRPF31 IARS1 SIN3B TK1 SMC3 PIP4K2C TBCEL C1QBP PTPN11 DACH1 GGA3 ARFGAP1 SMAP2 MRPL4 G3BP1 RAN TSLIG3A RPS6KA3 PCCB PRRC2C RFC3 HDGFL2 GPATCH8 IL17RA STK38 TBL1XR1 ARF1 LANCL1 MON2 PLS3 ECD PKP2 SSR1 FIS1 NUP107 PATL1 OTUD4 CEP41 E2F7 RPL7A RASSF2 SHC1 TBCD POLRMT MRPL40 POLDIP3 PCBP1 SPAG7 ACTB MYL12B FASTKD2 TAF7 PYGB ZCCHC17 PABIR2 PEX14 MAP2K1 DNAAF5 XPOT NTPCR AP2B1 PANK4 SYNJ1 TNIP1 EPS15 NOP14 NAF1 GCLM PDCD6IP RPS15 PIH1D1 CCNH YRDC HNRNPH3 MRPL15 PHF3 YWHAH OCRL UQCC5 MCM6 UPF1 USP15 TDRP TCAF1 CCDC85C ABCF2 H1-10 AAMDC LZTFL1 ZC3HAV1 FAM50A SCAF8 MYH10 TUBB4B FLG2 HSP90AB1 CLPX PPP6R3 IDH3G PEG10 HM13 PHAF1 LLGL1 SLC4A1AP LIN54 PCNP PARG TJP1 MAGED2 SNRPB2 MAPRE1 LIMD2 SPIN1 NDUFA10 RPL5 PRPF6 PPP2R2A NRBF2 NEB THUMPD3 MCM5 SF3B3 BRD2 H2AC18 LTV1 CKAP2 MAP2K3 NICN1 THOC6 ALDH7A1 EXD2 ZC3H15 HUWE1 PPP6R1 TTLL12 YARS2 PPM1A USP48 CWC15 RP9 MYO1C XIAP SKA1 LARP1 PACSIN2 NUDT5 SEC24B NUCLEOLIN YTHDF1 ELP1 NUMB ABCE1 SLC1A5 CPLX1 DPH5 OXCT1 YME1L1 CHMP7 TUBGCP2 SKIC2 PHB2 HNRNPH1 MAP2K2 CRK EIF2B4 RBM39 PRPF4 FOXC1 SVIL RPS8 DENR LCMT1 STEEP1 MRPL11 AKAP1 POLR2I SLC25A13 CCDC43 EIF3K PEX5 CCDC6 UCK2 POP7 POLD3 SMAP1 SLC37A4 PFKP TOMM34 MRPL28 SMAD5 PM20D2 EIF4A3 SUCLA2 PUM1 PLK1 UQCRC2 STIM1 TAF4 CAND1 NOP58 EWSR1 BSG PREP ARID3B ANKS1A GANAB CDK7 SUCLG1 EIF1AX RNGTT RPL21 SEC23IP MASTL MTMR9 MSH3 SH3GLB1 DIAPH1 MEF2D SNRPA1 MRPS21 YTHDF2
